Gene lists read by software from the paper's tables and supplementary files (Rummagene). Names were converted to human gene symbols, whatever the organism studied; row order is not kept.

Genes (14): RPS29 RPS27 HTR1E RPS18 RPS23 RPS17 RPS24 RPS21 RPS20 RPS26 RPS28 FAU RPS19 RPS25
Column: molecules-24-01990.nxml--No_1
Caption: inducers (17) and biological inoculation (8) were investigated. Detailed sample information was listed in **Table 4**  Sample informationS17S18S19S20S21S22S23S24S25S26S27S28S29S30S31S32

Paper: PMC6572443
